Source: Rummagene, which extracts columns of genes from supplementary tables. Genes are given as human symbols even where the study used another organism, and not in the table's order.

Genes (14): ACLY, AGMAT, BCL2, BNIP3, CASK, CLDN1, DDX3X, GAPDH, MDM2, NEDD4, PIK3R1, PTGES3, SORL1, VIM
Column: 41598_2025_Article_3396.nxml-Table_2-Gene

Paper: PMC12144264
